Paper: PMC4073084
Source: Rummagene, which extracts columns of genes from supplementary tables. Genes are given as human symbols even where the study used another organism, and not in the table's order.

Column: gb-2014-15-3-r53-S3.pdf-6-Unnamed_0
Caption: content of the three winning entries is available as Additional files 1, 2 and **3**  Additional file 3The entry from the University of Iowa  Click here for file
Genes (8): ACTA1, BIN1, CCDC78, DNM2, MTMR14, MYF6, MYH7, RYR1

Column: gb-2014-15-3-r53-S3.pdf-9-Unnamed_0
Caption: content of the three winning entries is available as Additional files 1, 2 and **3**  Additional file 3The entry from the University of Iowa  Click here for file
Genes (5): CNTN1, DYNC1H1, RYR3, TCAP, TTN

Column: gb-2014-15-3-r53-S3.pdf-12-Unnamed_0
Caption: content of the three winning entries is available as Additional files 1, 2 and **3**  Additional file 3The entry from the University of Iowa  Click here for file
Genes (8): DSG2, DSP, GATA4, HAND1, HAND2, JUP, NKX2-5, ZFPM2

Column: gb-2014-15-3-r53-S3.pdf-13-NKX2-5
Caption: content of the three winning entries is available as Additional files 1, 2 and **3**  Additional file 3The entry from the University of Iowa  Click here for file
Genes (5): MED13L, PKP2, RYR2, TGFB3, TTN

Column: gb-2014-15-3-r53-S3.pdf-16-Unnamed_0
Caption: content of the three winning entries is available as Additional files 1, 2 and **3**  Additional file 3The entry from the University of Iowa  Click here for file
Genes (7): BBS12, CAGE1, FRAS1, HOOK1, PIWIL3, PPFIA2, RAD51C

Column: gb-2014-15-3-r53-S3.pdf-19-Unnamed_0
Caption: content of the three winning entries is available as Additional files 1, 2 and **3**  Additional file 3The entry from the University of Iowa  Click here for file
Genes (5): ACTA1, CFL2, KBTBD13, MYH3, NEB

Column: gb-2014-15-3-r53-S3.pdf-22-Unnamed_0
Caption: content of the three winning entries is available as Additional files 1, 2 and **3**  Additional file 3The entry from the University of Iowa  Click here for file
Genes (9): CDC27, GYS1, HOMEZ, LAMA1, ME3, MTMR14, MYOF, NEBL, TCHH
